Source: Rummagene, which extracts columns of genes from supplementary tables. Genes are given as human symbols even where the study used another organism, and not in the table's order.

Genes (6): C3 C5 C4A C7 C6 C2
Column: 41467_2022_28775_MOESM9_ESM.xlsx-sfig12a-Unnamed_0; 41467_2022_28775_MOESM9_ESM.xlsx-sfig13b-Unnamed_1

Paper: PMC8921288
